Paper: PMC10138982
Source: Rummagene, which extracts columns of genes from supplementary tables. Genes are given as human symbols even where the study used another organism, and not in the table's order.

Column: ijms-24-07133.nxml--Gene_Human
Caption: for PCR. The specific gene primer sequences used in this study are shown in **Table 1**  Primer sequencesOPGOCNRUNX2OsterixRANKLGAPDH
Genes (5): BGLAP, GAPDH, RUNX2, TNFRSF11B, TNFSF11
